Source: Rummagene, which extracts columns of genes from supplementary tables. Genes are given as human symbols even where the study used another organism, and not in the table's order.

Genes (20): ANKRD40, HIP1R, SOX5, SALL1, CDK19, SREBF1, TJAP1, NACC2, BCAN, SSH2, SEMA6A, CLMN, EPB41, SIRT1, DYNC1LI2, MEX3C, EP300, DIPK2B, MAPK3, CCN2
Column: 13024_2017_Article_191.nxml--Gene
Caption: expression is inversely associated with miR-132 abundance in our cortical samples (p-values <0.00018, Table **4**)  Predicted target genes that are negatively associated with miR-132 expression in the human cortexCLMNTJAP1ANKRD40CXorf36CDK19SSH2SEMA6AHIP1REP300DYNC1LI2NACC2SOX5SIRT1SALL1MAPK3BCANEPB41CTGFMEX3CSREBF1

Paper: PMC5494142
